Paper: PMC8602676
Gene lists read by software from the paper's tables and supplementary files (Rummagene). Names were converted to human gene symbols, whatever the organism studied; row order is not kept.

Column: 41467_2021_26936_MOESM9_ESM.xlsx-Fusions-Gene_1
Caption: protease digestion. Applying the same proteogenomic cohort described for MB tumors a total of 100,**7**  Supplementary Dataset 7
Genes (90): AKAP13, EEF1D, PGGHG, NFIL3, PLXNB1, SLC25A40, VPS39, RTTN, MASTL, SLC38A9, GRHPR, SNX1, ACAD9, TP53I3, CPD, NXT1, DCLK3, XKR7, LY6K, C1R, SFXN5, HUS1, MEGF9, UFC1, USP15, CALD1, PHYKPL, PIM2, NKIRAS2, MCM6, GNPAT, ZNF507, CT83, TMX3, CCNG1, RPS5, TTC23, RPS8, KIF3A, NADK2, ATP7A, LCA5, HEMK1, MAN2C1, IKBKE, NAA40, SMUG1, MGA, PNKP, BICC1, USP32, RAB3B, WDCP, TNRC6C, CLCN5, CHPF, CLPTM1, ACTR2, ZNF713, NTMT1, RRP8, CNOT11, H2AX, VEZT, ALDH16A1, DERL2, SCD, CCDC32, CHCHD5, ADD3, WWOX, SLC38A7, PRKAR1B, CLEC1A, RBM4B, DUSP3, CPLANE1, TRPM3, GUCY1A2, UCK2, CYP4X1, ZNF804A, ARFIP1, ATG14, WWC1, ZNF266, NME4, GLI4, CHST1, SLC7A6

Column: 41467_2021_26936_MOESM9_ESM.xlsx-Fusions-Gene_2
Caption: protease digestion. Applying the same proteogenomic cohort described for MB tumors a total of 100,**7**  Supplementary Dataset 7
Genes (87): SNRNP200, COL1A2, RAB11B, NDUFS3, SCUBE3, DDB1, SEC63, RPL22, GANAB, NFIX, RNF40, PXDN, RPS27A, HSP90AB1, CBX5, LAMB1, EP400, QSOX1, SF1, SUPT20H, FLNA, SLC35A2, VIM, METTL26, IGF2BP1, DEK, BACH1, NFATC2IP, CALD1, CELF1, DYNC1LI2, KPNB1, PEX5, PTK2, TGFBR2, EPS15, PDZD8, SDHA, RPS15, FEM1A, HSP90AA1, APPBP2, COL6A1, NOP10, RPL4, MED21, CNTROB, COX7A2L, EEF1A1, MAPK8, C15orf40, KIF21A, HNRNPA0, ACTG1, IWS1, TRAP1, PTPN11, NAB2, TPM4, EMG1, YBX1, ZNF783, RRM2, ZNF774, ZNF592, NUP205, ACTB, EMD, SYMPK, UQCRHL, USP25, DSG2, CBX3, RECQL5, RNF213, SPATA20, CD24, PLK1, ANAPC16, LAPTM4B, MAP1A, SQSTM1, PGD, HNRNPD, GPD1L, PPIL3, MEGF8

Column: 41467_2021_26936_MOESM9_ESM.xlsx-SNV-Gene_Name
Caption: protease digestion. Applying the same proteogenomic cohort described for MB tumors a total of 100,**7**  Supplementary Dataset 7
Genes (35): NUCLEOLIN, MTHFD1L, MYO18A, CEBPZ, DNAJB11, SF3A1, TUBA3D, PABPC1, RPL14, MKI67, NEMF, PHB2, HSP90AA1, GSN, MKKS, TLN2, ATP6V0C, NSMCE1, GNAS, RPL15, VAT1L, ENO2, ALDH6A1, BCAS1, MAST2, ALCAM, TBCC, SMARCA5, LRP1, SEPTIN10, SCYL2, EPPK1, UBE4B, PRKDC, AK4

Column: 41467_2021_26936_MOESM9_ESM.xlsx-SNV-Esnembl_GeneID
Caption: protease digestion. Applying the same proteogenomic cohort described for MB tumors a total of 100,**7**  Supplementary Dataset 7
Genes (34): ALCAM, MAST2, SF3A1, DNAJB11, TUBA3D, MTHFD1L, NEMF, ENO2, PABPC1, MKI67, MYO18A, SMARCA5, BCAS1, ALDH6A1, TBCC, AK4, SEPTIN10, SCYL2, LRP1, VAT1L, MKKS, UBE4B, EPPK1, CEBPZ, GNAS, HSP90AA1, RPL14, PRKDC, GSN, ATP6V0C, NSMCE1, TLN2, NUCLEOLIN, PHB2

Column: 41467_2021_26936_MOESM9_ESM.xlsx-Junctions-Donor_Gene_ID
Caption: protease digestion. Applying the same proteogenomic cohort described for MB tumors a total of 100,**7**  Supplementary Dataset 7
Genes (132): SDHC, METAP2, HNRNPH3, ANKRD13C, ADAR, SLC30A6, PHLDB1, RPL23A, STOX2, INPP4A, EXOC5, SS18L1, PCBP3, RC3H2, DNAJC9, RAB27A, IGF2BP2, MIX23, ESCO1, ERCC8, RANBP9, MTX1, TMED2, ZNF236, LRRFIP1, TRIO, RFC3, SF3A3, CORO1B, RBM12B, HIBADH, TMEM98, SGSM2, ZRSR2, MYOF, CENPO, CAPN10, RPS6KA3, ACTN4, AHNAK, MRPL19, NRF1, ZSCAN20, AUTS2, FCHSD1, INPP5B, HNRNPLL, KDM3B, CEP44, WDR33, MPLKIP, NTF3, MRPL33, NCOR1, DDHD1, SMARCC1, EIF2B5, MYO15B, INTS1, COPZ1, PIDD1, AGAP1, MPG, PSPH, ATP11C, PPM1F, CSE1L, NLRX1, SYT1, RPS6, CD99, TLN1, CENPK, NPHP4, UHRF1, CPNE1, PIN4, HM13, ACTN1, TMF1, DNAAF9, XRCC6, ENO2, ACTG1, SH2D5, ABHD14A-ACY1, DHX30, TMEM216, MAGEA2, UBE4B, SMOC1, TTC9, FASN, MTF2, EEF1A1, NEDD4L, DCTN1, XRCC5, PDE8A, PHKB, ATP10D, CMAS, AAMP, CLMN, CFL2, MAGEA2B, NBEAL2, ACTB, GPR107, YARS1, TRMT6, VEZT, LUC7L, PRRC2C, SNRPE, EPS15, DDT, FLNB, CSNK1D, FASTKD2, METTL26, TYW1B, HDDC2, CACNA2D4, FKTN, HDAC2, B3GALNT2, MRM2, NBPF12, MGA, ESPL1, SCARA3

Column: 41467_2021_26936_MOESM9_ESM.xlsx-Junctions-Donor_Gene_name
Caption: protease digestion. Applying the same proteogenomic cohort described for MB tumors a total of 100,**7**  Supplementary Dataset 7
Genes (133): ZNF236, INTS1, ANKRD13C, DNAAF9, CORO1B, HDDC2, NEDD4L, NCOR1, DDHD1, PRRC2C, SGSM2, EIF2B5, HIBADH, MAGEA2B, SLC30A6, CFL2, DNAJC9, ZRSR2, EEF1A1, WDR33, TLN1, INPP4A, NTF3, CMAS, SH2D5, PPM1F, INPP5B, TRMT6, RFC3, SCARA3, CAPN10, PCBP3, ACTB, DHX30, MGA, CENPK, CSE1L, VEZT, EXOC5, SF3A3, MRM2, MYO15B, NLRX1, ABHD14A-ACY1, CSNK1D, CACNA2D4, AHNAK, HNRNPLL, CD99, ACTG1, MTX1, PHKB, METAP2, ATP10D, NRF1, MTF2, AGAP1, GPR107, KDM3B, PHLDB1, ENO2, MRPL33, TMEM98, MPG, SMARCC1, DDT, PDE8A, ESCO1, RAB27A, SYT1, DCTN1, NPHP4, SDHC, RANBP9, TTC9, TMED2, ADAR, ESPL1, XRCC6, FKTN, FLNB, FASN, MRPL19, CPNE1, TMEM216, METTL26, HDAC2, RPS6, RPL23A, YARS1, MAGEA2, MYOF, UBE4B, SS18L1, FASTKD2, ERCC8, PRRC2B, STOX2, AAMP, CEP44, B3GALNT2, MIX23, SNRPE, SMOC1, CLMN, RC3H2, TRIO, CENPO, RBM12B, FCHSD1, NBEAL2, PSPH, LRRFIP1, UHRF1, AUTS2, NBPF12, ATP11C, HM13, XRCC5, PIN4, LUC7L, ZSCAN20, RPS6KA3, TYW1B, ACTN1, TMF1, ACTN4, COPZ1, PIDD1, EPS15, HNRNPH3, MPLKIP, IGF2BP2

Column: 41467_2021_26936_MOESM9_ESM.xlsx-Junctions-Donor_Gene_ID_1
Caption: protease digestion. Applying the same proteogenomic cohort described for MB tumors a total of 100,**7**  Supplementary Dataset 7
Genes (131): HNRNPH3, ATP11C, INPP5B, SNRPE, MTX1, WDR33, DHX30, CORO1B, EPS15, PRAME, PCBP3, AUTS2, MRM2, YARS1, RC3H2, AHNAK, ACTN1, SDHC, RPS6, RFC3, AAMP, HNRNPLL, COPZ1, KDM3B, ABHD14A-ACY1, INPP4A, NPHP4, GPR107, NCOR1, SCARA3, NEDD4L, CAPN10, NRF1, METAP2, ATP10D, MAGEA6, HDAC2, MRPL19, EEF1A1, FASN, MGA, SGSM2, SYT1, SLC30A6, MTF2, LRRFIP1, FLNB, DCTN1, TRIO, FASTKD2, PPM1F, SF3A3, MAGEA2B, TRMT6, RAB27A, ERCC8, ACTB, COL4A4, TLN1, TYW1B, ESPL1, EXOC5, CD99, MYO15B, UHRF1, CFL2, PIDD1, NTF3, HDDC2, HM13, EIF2B5, PHLDB1, DNAJC9, VEZT, FCHSD1, RPL23A, TMEM216, TMED2, FOCAD, XRCC5, NBEAL2, DDT, CACNA2D4, RANBP9, CMAS, IGF2BP2, SMARCC1, AGAP1, TMEM98, ANKRD13C, TMF1, SH2D5, ACTN4, METTL26, CSE1L, BICRAL, SMOC1, PHKB, DNAAF9, RPS6KA3, NLRX1, ADAR, DDHD1, PDE8A, PIN4, INTS1, RBM12B, MYOF, ZRSR2, MPLKIP, ZSCAN20, CPNE1, MAGEA2, BABAM2, HIBADH, UBE4B, PRRC2C, FKTN, ENO2, STOX2, PSPH, CENPK, CSNK1D, NBPF12, SS18L1, ACTG1, ESCO1, ZNF236, XRCC6, CLMN, LUC7L

Column: 41467_2021_26936_MOESM9_ESM.xlsx-Junctions-Donor_Gene_name_1
Caption: protease digestion. Applying the same proteogenomic cohort described for MB tumors a total of 100,**7**  Supplementary Dataset 7
Genes (132): ZNF236, HM13, DHX30, EIF2B5, DCTN1, TMEM216, RC3H2, SH2D5, KDM3B, XRCC6, SGSM2, BABAM2, SMARCC1, COL4A4, NRF1, SCARA3, WDR33, ERCC8, SLC30A6, PIN4, SDHC, PRAME, PRRC2B, AAMP, TRMT6, INPP5B, ACTN4, ACTN1, TMEM98, FLNB, AGAP1, FASN, TRIO, ZRSR2, CMAS, RBM12B, MAGEA2, NEDD4L, LRRFIP1, ACTG1, PHKB, ZSCAN20, PHLDB1, CFL2, PDE8A, MPLKIP, HDAC2, ADAR, CPNE1, UHRF1, PIDD1, PSPH, YARS1, RPL23A, PCBP3, MRM2, IGF2BP2, HIBADH, COPZ1, RAB27A, ENO2, PPM1F, TYW1B, NBEAL2, MTF2, MGA, TMF1, RPS6, HNRNPH3, DDT, SNRPE, CAPN10, RPS6KA3, METTL26, BICRAL, FASTKD2, MRPL19, SS18L1, PRRC2C, FOCAD, SMOC1, SF3A3, MAGEA2B, AUTS2, MYO15B, INTS1, NCOR1, DNAAF9, ESCO1, ATP11C, FCHSD1, FKTN, CACNA2D4, CSE1L, TLN1, RANBP9, HNRNPLL, SYT1, INPP4A, STOX2, CENPK, CSNK1D, EXOC5, LUC7L, MTX1, ANKRD13C, METAP2, CORO1B, TMED2, EPS15, DDHD1, MAGEA6, NBPF12, ABHD14A-ACY1, DNAJC9, UBE4B, ACTB, HDDC2, XRCC5, ATP10D, ESPL1, RFC3, AHNAK, NLRX1, CD99, VEZT, EEF1A1, NPHP4, GPR107, CLMN, MYOF, NTF3

Column: 41467_2021_26936_MOESM5_ESM.xlsx-Fusions-Gene_1
Caption: of 241,224 unique peptides were identified across the sample set with an average of **3**  Supplementary Dataset 3
Genes (42): OSBPL8, TARS1, RPS24, RPS3A, ALDH9A1, NAE1, MAFG, H2AC17, TCF20, MALRD1, SHLD1, ALG11, ZNF880, RRP8, RPLP0, ELP2, KLRD1, ZDHHC15, RNF103, SSRP1, DPYSL2, TXNDC15, ZNF782, CTSC, FGF13, NAPB, CLIP1, USP22, PUDP, SPATA6, PCDHGA6, TASP1, IL3RA, CCDC3, TSPAN17, NDUFB10, ISLR2, RAP1B, UNCX, PGAM1, ANK3, METTL6

Column: 41467_2021_26936_MOESM5_ESM.xlsx-Fusions-Gene_2
Caption: of 241,224 unique peptides were identified across the sample set with an average of **3**  Supplementary Dataset 3
Genes (38): H3C12, ZNF510, RPS2, PLXDC2, RABL3, MAP4K4, ZNF277, STS, SIRT7, GPCPD1, DNAJC22, TMSB10, SLC25A6, SGPL1, TMED3, EIF4E1B, CDKL5, MGST3, CEP104, RPAP2, POFUT4, ITGB3BP, RPL14, NCOR2, SERINC1, CCDC138, PCDHGA8, DNHD1, HELB, ZFP90, UBL5, SREBF2, HNRNPC, SHISA9, FBXO44, MIDEAS, HACD3, KAT6A

Column: 41467_2021_26936_MOESM5_ESM.xlsx-SNV-Indes-Gene_Name; 41467_2021_26936_MOESM5_ESM.xlsx-SNV-Indes-Esnembl_GeneID
Caption: of 241,224 unique peptides were identified across the sample set with an average of **3**  Supplementary Dataset 3
Genes (78): RPL5, TXNRD1, ESD, RSRC2, DDX1, EIF2S1, PLXNA2, INTS11, VAPA, LMAN2, AKR1B1, GAA, SAMHD1, ARHGAP17, TF, SEC23A, PLEC, SNRNP200, RAB2B, LTA4H, ACAA2, USO1, CKAP4, DYNC1H1, CCT2, UBC, NSUN2, AKR1A1, RSU1, MAP1B, LMAN1, MCM6, ZC3H11A, HGS, PTGR2, WDR3, AP1B1, BCOR, H2AC12, ASS1, KTN1, DYNC1I2, PRKAR2A, MBD3, ALDOC, LIN7A, CTNNB1, SUGP2, SNUPN, PTGES2, PSMD5, ACAT2, C3, PTPRG, HNRNPA1, ASAH1, COL14A1, TSG101, THBS1, FLVCR1, RSPRY1, DNAJC6, NUMA1, ARHGAP35, TRIM36, DDX3X, SFPQ, APOB, NAA25, FLNC, ATP6V1A, TMEM109, EML1, IVD, SAMD4B, CCT8, PI4KA, PKM

Column: 41467_2021_26936_MOESM5_ESM.xlsx-Junctions-Donor_Gene_ID
Caption: of 241,224 unique peptides were identified across the sample set with an average of **3**  Supplementary Dataset 3
Genes (132): RBPJ, SLC6A3, ZC3HC1, ABCC9, FLNB, IGF2, ZFP69, PRPSAP2, ACSBG2, KTN1, LRRN1, ZNF783, SSH2, RCOR1, DOCK3, CHKA, MAP2, MACROH2A2, ADCYAP1R1, WIZ, MYO7A, MKLN1, PWWP3A, NUMB, SMG6, SH3GLB1, ZDHHC21, DCX, NTRK3, MACROH2A1, CTNNA1, TRIM16, DIP2B, AGO3, PUS7, ACSF3, DSTYK, FNBP1, TMEM181, ZNF707, RSRC2, FAM222B, ST3GAL5, GTF2IRD1, UHRF1, RBMS3, USP3, HBZ, USP6NL, CDK14, GTF2IRD2, DNAH12, AFG1L, RABL2A, RELB, PTDSS2, PDZD8, C11orf58, TMEM244, TLE6, HBB, ZNF385C, VANGL2, LZIC, IGF1R, SAMD11, GLOD4, ROGDI, CRACD, PANK1, GPR137B, SEPTIN1, SIL1, CADPS, ZNF83, DEPDC5, RABL2B, EEA1, TRAPPC9, LMNB1, ARFGAP1, ANKRD55, MRPL37, NAALADL2, FGF13, GRAPL, SYNE2, CAMTA2, ATXN2, GPC6, ELSPBP1, ANAPC2, DYNC1I1, CDC25C, TULP4, AHNAK, RGS9, STK33, POM121C, NAPSA, PDE9A, MACF1, H2AC11, GPN2, HMGA1, DDX31, PPP1R14B, MYH10, FOXK1, PDIK1L, PHKA2, BNC2, MTHFD1L, CABIN1, CELF4, ATP9A, STXBP4, XKR3, ERBB4, KRT8, CYP2D6, PHKB, CARF, DBN1, KHDRBS2, TENM4, FNBP1L, IGSF21, STX1A, SLC26A11, DOCK5, GPR107

Column: 41467_2021_26936_MOESM5_ESM.xlsx-Junctions-Donor_Gene_name
Caption: of 241,224 unique peptides were identified across the sample set with an average of **3**  Supplementary Dataset 3
Genes (132): TENM4, DCX, RABL2B, ADCYAP1R1, RGS9, BNC2, ELSPBP1, VANGL2, ROGDI, CARF, NAALADL2, MAP2, ACSBG2, SIL1, HBB, MRPL37, FAM222B, PUS7, TRIM16, GTF2IRD1, DOCK3, ZNF83, AGO3, SH3GLB1, GTF2IRD2, CELF4, LRRN1, SSH2, MTHFD1L, SLC6A3, GPR137B, POM121C, SAMD11, DYNC1I1, NTRK3, DDX31, TULP4, ABCC9, SMG6, PDZD8, GPR107, ERBB4, WIZ, RABL2A, GLOD4, DSTYK, CTNNA1, STX1A, DNAH12, CADPS, H2AC11, ATP9A, PDE9A, DBN1, KTN1, PTDSS2, TMEM181, ACSF3, RCOR1, MYO7A, CAMTA2, XKR3, TMEM244, GPN2, MKLN1, ZNF385C, SEPTIN1, ZDHHC21, ATXN2, ZFP69, GRAPL, PHKA2, CHKA, DOCK5, GPC6, ST3GAL5, RBMS3, PDIK1L, DEPDC5, CRACD, MACF1, NUMB, MYH10, CDC25C, ZNF783, USP6NL, HMGA1, DIP2B, PANK1, RSRC2, FNBP1, AHNAK, CABIN1, EEA1, LZIC, AFG1L, MACROH2A1, PRPSAP2, ANKRD55, RBPJ, FGF13, PHKB, ARFGAP1, KRT8, FNBP1L, SYNE2, C11orf58, PPP1R14B, SLC26A11, IGF1R, ANAPC2, RELB, IGF2, LMNB1, NAPSA, HBZ, KHDRBS2, CDK14, H2AC19, STK33, FOXK1, UHRF1, MACROH2A2, ZNF707, CYP2D6, FLNB, ZC3HC1, IGSF21, TRAPPC9, USP3, TLE6, STXBP4

Column: 41467_2021_26936_MOESM5_ESM.xlsx-Junctions-Donor_Gene_ID_1
Caption: of 241,224 unique peptides were identified across the sample set with an average of **3**  Supplementary Dataset 3
Genes (133): FLNB, GPR107, DYNC1I1, TULP4, PPP1R14B, CARF, DOCK3, ZBTB26, SH3GLB1, MACROH2A1, ARFGAP1, USP3, MAP2, CAMTA2, ZNF83, FGF13, PLK5, ZDHHC21, CELF4, IGF2, TAF12, SLC26A11, CORO2B, CDC25C, EIF3C, WIZ, CPT1A, NRDC, DDX31, GPC6, KHDRBS2, MKLN1, TMEM181, IGSF21, ERBB4, KAT6B, VANGL2, SLC6A3, TRAPPC9, PTDSS2, NUMB, CABIN1, MTHFD1L, NIN, RBPJ, LRRC4B, SLC5A1, MRPL37, MPHOSPH8, A2ML1, STOX1, SIL1, PANK1, H2AC12, DNAH12, ECSIT, MACROH2A2, ATP9A, ARHGAP26, HBD, RABL2A, ROGDI, PHKA2, ZFAND3, SSH2, PHKB, CTNNA1, MYO7A, DCX, GTF2IRD2B, ST3GAL5, DSTYK, ZNF707, FAM222B, ANAPC2, MACF1, TRAF3, PDZD8, ARNT, KTN1, ABTB2, RBMS3, PUS7, ABCC9, MAP4K5, ZNF385C, HBA2, MYH10, SAMD11, GPR137B, C11orf58, UPF2, ZNF783, UHRF1, CADPS, NAALADL2, RABL2B, HMGA1, CNTN6, PDIK1L, DOCK5, FOXK1, FNBP1L, ZFP69, TINCR, LRRN1, SYNE2, ACSF3, NTRK3, DDX3X, TLE6, LZIC, SLC47A1, EEA1, H2AC20, AHNAK, PDE9A, TENM4, SLC44A2, ADCYAP1R1, LMNB1, NPIPA1, AFG1L, AHCY, MARK4, DBN1, ZNF700, CDK14, MAPK1, IGF1R, NXN, BCL7C, FNBP1

Column: 41467_2021_26936_MOESM5_ESM.xlsx-Junctions-Donor_Gene_name_1
Caption: of 241,224 unique peptides were identified across the sample set with an average of **3**  Supplementary Dataset 3
Genes (134): MKLN1, SLC6A3, SYNE2, WIZ, C11orf58, CTNNA1, CDK14, CPT1A, MACROH2A1, SLC26A11, MTHFD1L, AHNAK, ZDHHC21, LZIC, SH3GLB1, PPP1R14B, ARNT, NIN, ABTB2, USP3, SSH2, DNAH12, PDIK1L, ATP9A, GPR137B, ECSIT, ERBB4, CDC25C, TINCR, ZNF83, SAMD11, NUMB, LRRC4B, EIF3C, ADCYAP1R1, DOCK5, GTF2IRD2B, DDX3X, MACF1, CYP2D7, FAM222B, FOXK1, ACSF3, LRRN1, FNBP1, PHKA2, H2AC12, FGF13, ZNF700, MARK4, TLE6, UPF2, SLC5A1, MAPK1, PDE9A, IGF2, ARHGAP26, ST3GAL5, CNTN6, IGSF21, EEA1, CAMTA2, ABCC9, PANK1, HBA2, CADPS, NTRK3, PLK5, TULP4, RBMS3, UHRF1, DOCK3, DYNC1I1, DSTYK, ZBTB26, CARF, A2ML1, MAP2, MYO7A, SIL1, DBN1, CORO2B, GPC6, LMNB1, IGF1R, ZNF707, AFG1L, RBPJ, VANGL2, MACROH2A2, ZNF783, CABIN1, TMEM181, KHDRBS2, NXN, HBD, PTDSS2, TRAF3, NAALADL2, FLNB, ANAPC2, PDZD8, MPHOSPH8, HMGA1, ZFAND3, PHKB, DDX31, NRDC, CELF4, STOX1, GPR107, H2AC20, RABL2B, PUS7, ARFGAP1, SLC47A1, FNBP1L, MAP4K5, DCX, TENM4, RABL2A, KAT6B, TRAPPC9, SLC44A2, AHCY, BCL7C, MRPL37, TAF12, ZFP69, NPIPA1, KTN1, ZNF385C, ROGDI, MYH10

Column: 41467_2021_26936_MOESM15_ESM.xlsx-Supplementary_Fig_7-Unnamed_7
Genes (11): EEA1, FNBP1, LZIC, LMNB1, DDX31, C11orf58, DCX, VANGL2, DBN1, ADCYAP1R1, CARF
